Paper: PMC4029022
Gene lists read by software from the paper's tables and supplementary files (Rummagene). Names were converted to human gene symbols, whatever the organism studied; row order is not kept.

Column: fgene-05-00085.nxml--Human_gene
Caption: Amyotrophic lateral sclerosis (ALS) is a neurodegenerative disorder affecting **1**  ALS genes and their C. elegans orthologsMOST COMMON ALS GENESSOD1TARDBPFUSOPTNVCPUBQLN2C9ORF72SQSTM1PFN1OTHER GENES INVOLVED IN ALSDCTN1ALS2CHMP2BFIG4HNRNPA2B1ELP3SETXHNRNPA1ATXN2ANGSPG11VAPBNEFHARHGEF28
Genes (22): ATXN2, FUS, OPTN, VAPB, HNRNPA2B1, VCP, SETX, DCTN1, SQSTM1, UBQLN2, SOD1, FIG4, NEFH, CHMP2B, SPG11, ARHGEF28, PFN1, ANG, ALS2, ELP3, TARDBP, HNRNPA1
